Paper: PMC12137335
Source: Rummagene, which extracts columns of genes from supplementary tables. Genes are given as human symbols even where the study used another organism, and not in the table's order.

Column: Table1.xlsx-Sheet1-Antibody
Genes (9): ALG3, CD163, CD274, CD4, CD68, CD86, CD8A, FOXP3, TNFSF4
